Paper: PMC3131729
Gene lists read by software from the paper's tables and supplementary files (Rummagene). Names were converted to human gene symbols, whatever the organism studied; row order is not kept.

Column: CN-9-388.nxml--Ionotropic_Glutamate_Family; CN-9-388.nxml--Previous_Nomenclatures
Caption: **1**  NC-IUPHAR Recommended and Previous Nomenclatures of Ionotropic Glutamate Receptor SubunitsGLUN1, NMDA-R1, NR1, GluRξ1GRIN2AGRIN2BGRIN2CGRIN2DGRIN3AGRIN3BGLUA1, GluR1, GluRA, GluR-A, GluR-K1, HBGR1GRIA2GRIA3GRIA4GLUK5, GluR5, GluR-5, EAA3GRIK2GRIK3GRIK4GRIK5
Genes (13): GRIA2, GRIA3, GRIA4, GRIK2, GRIK3, GRIK4, GRIK5, GRIN2A, GRIN2B, GRIN2C, GRIN2D, GRIN3A, GRIN3B
